Source: Rummagene, which extracts columns of genes from supplementary tables. Genes are given as human symbols even where the study used another organism, and not in the table's order.

Genes (10): APOE, CYP2D6, LRRK2, MAOB, MAPT, PARK7, PINK1, PRKN, SNCA, UCHL1
Column: gkn770.nxml--Gene_Name
Caption: mutation genes are LRRK2, PARK2, SNCA, CYP2D6, MAPT, PINK1, UCHL1, PARK7, MAOB and APOE (**Table 2**)  Top 10 genes with the most published reference in MDPDLRRK2PARK2SNCACYP2D6MAPTPINK1UCHL1PARK7MAOBAPOE

Paper: PMC2686576
